Gene lists read by software from the paper's tables and supplementary files (Rummagene). Names were converted to human gene symbols, whatever the organism studied; row order is not kept.

Genes (70): NUP62, CTNNA2, NCKAP1, OCLN, DAB1, NDNF, SRMS, PCSK9, HEXIM1, TOM1L1, SEC16B, ZNF221, PTH1R, CYP20A1, GBA2, ZNF595, WNT3, PDGFC, TIPE1, MOCS1, BTNL9, DRC5, NAA40, CISH, KLHL11, LIAT1, CCNF, GPR85, SON, RAB4A, TMEM47, CD5L, P2RY2, STON1, CCDC122, GDNF, ZNF547, PSMB7, FGGY, AFG3L2, XRCC4, C1orf53, GRIK1, ZNF688, SPIN3, BRIP1, EFNA5, FOXC1, POLR1H, AOC2, PFDN4, CNTNAP2, BCLAF3, BCHE, AOC3, PF4, DNAH6, HGF, XCR1, RXRB, C3orf62, NR6A1, UAP1, PGCKA1, FILIP1L, GPAM, RIC8A, TNFSF14, MACROD2, INSL3
Column: 41598_2017_5882_MOESM4_ESM.xls-Supplementary_Data_S3-Unnamed_3
Caption: mRNA degradation. The comprehensive list of SNPs and genes are provided in Supplementary Data **S3**  Supplementary Dataset 3

Genes (256): P2RY12, SIGLEC10, STAT5A, SIGLEC6, MYBL1, ALKBH4, AGR2, TSKU, LCN8, TMEM215, DAP3, CSF3, ARSL, NAE1, CACHD1, TNFRSF11A, COL4A3, SPINK5, DEFA3, ERCC4, TMPRSS3, HOXB6, MATN4, CFB, ELAPOR1, GPBAR1, ARL16, LRRC15, CHI3L2, OSGIN1, MEGF9, SOAT1, PNPLA3, FOLR1, H3C1, BCDIN3D, RNF145, TUBB, MYBPHL, RPS4Y1, KCNJ5, TUBA1C, UBP1, CCL28, RHOH, XKRX, TMEM37, RCC1, MEX3A, KCNA4, SLC6A14, ADNP2, NDUFB8, SULT1B1, KPNA1, STAT3, GPR88, EGFL7, ADRB1, STOML1, ORMDL2, SNX2, LTB, RYR3, SCGB1D2, ARHGAP11B, CD163, KLHDC8B, TPBG, BUB1, ANKHD1, LRWD1, IDS, SRSF4, TBC1D10C, PLAC8, PROK2, IFNG, BMP1, ERP27, MMP3, TXNRD1, CAPN10, DEFB4B, SLC39A1, SP6, CLEC4G, NEK6, TNRC18, AKR1B10, SPRR2G, SLC20A1, MAG, TYW3, NPR3, EGF, MAB21L3, SMG8, CIDEC, RASL10A, CELF1, INPP5J, DLK1, TNR, DDX56, CHIA, RBM3, EPHA6, PCK1, COPB2, HKDC1, CCL26, IL36B, VPS8, ELOVL1, GPR173, DEFB4A, SLC25A18, HNRNPC, PTGS2, CCL22, ADGRD1, FADD, ADGRV1, KLK14, PRPF8, XKR3, CLDN2, ITGA11, TFF2, NSDHL, JAKMIP3, LRG1, HOXD10, ARMH3, GPR3, CIROZ, SLC12A1, SLC29A2, CIART, VIPR1, S100A13, MRC1, SPRR2F, COL24A1, IRX6, AGAP4, SLC6A20, CNKSR2, BORCS8, ACADVL, SLCO4C1, CST2, IL27RA, TM7SF2, CKMT1A, DOCK4, MACIR, SPINK6, KANK4, ZNF683, CLEC2L, NR4A3, SELPLG, VIRMA, TLR8, SPDYE6, P2RY6, ADIPOQ, H2AC4, CLEC4F, CD180, NUP210L, TNS2, POMT2, RBBP7, ZG16B, NKX3-1, SCGB2A2, RUSC1, CHAC1, PUS1, KRT77, EGR3, RFX2, ALOX15B, IDO2, H1-2, MRGPRX3, KLK6, CCR1, TGFBR1, FCGBP, SV2A, PEX3, TTK, SYCP2L, GPR34, STAB2, WFDC12, AADACL2, GOLM1, CD40LG, FAM90A1, HBA1, AFF2, MSMB, CD28, SCD, STK31, SACK1F, SLFN12, VIT, GSR, COMMD10, FOSB, HEPHL1, NAV2, PLA2G3, NACC2, NINJ2, NECAB2, OLAH, HS3ST5, VPS45, STK26, CEP55, LPCAT1, TBX21, UQCR10, APOB, CDH20, RNASE2, FLT3, CD38, KAT7, PLSCR1, CCR2, CLEC18B, MS4A1, SHCBP1, TFF1, CPB2, PNMA8A, MRFAP1, CIRBP, DYTN, FCGR1A, LIPK, ABCB7, CCDC184, SMPDL3B, TGM2, BHLHA15, CHN2, CTXN3
Column: 41598_2017_5882_MOESM5_ESM.xls-Supplementary_Data_S4-Unnamed_1
Caption: (0 genes). A comprehensive list of PMI-associated DV genes is provided in Supplementary Data **S4**  Supplementary Dataset 4

Paper: PMC5511187
